Source: Rummagene, which extracts columns of genes from supplementary tables. Genes are given as human symbols even where the study used another organism, and not in the table's order.

Genes (7): KLHL40, NEB, KBTBD13, TNNT1, CTRL, KLHL41, ACTA1
Column: v1.xml-TABLE-Gene

Paper: PMC4911820
